Paper: PMC1940017
Source: Rummagene, which extracts columns of genes from supplementary tables. Genes are given as human symbols even where the study used another organism, and not in the table's order.

Column: 1471-2407-7-133.nxml--Unnamed_0; 1471-2407-7-133.nxml--Gene
Caption: methylation at each locus included in this panel are listed in Tables 2 and **3**  Distribution of methylation levels of cancer-related genes in subtypes of renal cell carcinoma (RCC), oncocytoma, and morphologically normal renal tissue (NRT) [(target gene/ACTB) × 1000 expressed as median (interquartile range)]APCARHICDH1CTNNB1SFNARF/p14CDKN2A/p16RASSF1AGSTP1MDR1MTHFRPTGS2TIMP3ESR1ESR2FHITMGMTRARβ2
Genes (14): DIRAS3, APC, SFN, TIMP3, FHIT, RASSF1, MGMT, ESR2, GSTP1, PTGS2, ESR1, MTHFR, CDH1, CTNNB1
